Gene lists read by software from the paper's tables and supplementary files (Rummagene). Names were converted to human gene symbols, whatever the organism studied; row order is not kept.

Genes (12): GSK3B, IKBKB, MAPK1, OXSR1, PDPK1, PRKACA, PRKDC, RAF1, RPS6KA3, SIK3, STK10, ULK1
Column: mmc1.docx-1-Unnamed_0

Genes (53): ABL2, ACSL4, ADGRG3, ADM, ADORA2A, ALOX5, ANPEP, APP, AQP9, CA9, CCR2, CD55, CLU, CSF2RA, CXCR1, CXCR2, CYP1B1, DPYD, DUSP1, E2F1, ETV6, FAS, FCGR2A, FLOT1, FOLR3, FPR1, GSR, HCK, HMGCR, HRH2, IL1B, IMPDH1, IRS2, ITGAM, ITGB2, JUN, KCNJ2, LRRK2, LTA4H, NAT1, NDUFB1, NFKB1, PGD, PIK3CB, PSMA4, PYGL, RRM2, SCN9A, SLC19A1, SRGN, STAT5B, TAF1, TMLHE
Column: mmc1.docx-2-Drug_target

Genes (52): ADGRG3, ADM, ADORA2A, ALOX5, CCR2, CD58, CTRB1, CXCR1, CXCR2, CYP1B1, E2F1, ETS2, ETV6, F5, FAS, FCGR1A, FCGR2A, FKBP5, FPR2, GALNT14, GGH, GSR, HPSE, HSPA1L, IL1B, IRS2, ITGAM, ITGB2, JMJD6, JUNB, MAPK14, MMP9, NDUFB3, NFKB2, PIK3CB, PLAUR, PLCG2, PSMA6, PTGS1, PXN, RRM2, SBF2, SCN9A, SLC19A1, SLC7A11, STAT3, STAT5B, STS, SULT1C4, TUBD1, UBASH3B, VAV1
Column: mmc1.docx-2-Drug_target_1

Genes (24): ABL2, BMX, CCR2, CXCR2, E2F1, EGF, FAS, GSR, IL1B, ITGB2, JAG1, MAPK14, NAT1, NFKB2, PIK3CB, PRKCD, PSMA4, PTGS1, SCN9A, SLC19A1, SLC7A11, TLR4, TUBA1C, XRCC4
Column: mmc1.docx-2-Drug_target_2

Genes (14): CXCR2, E2F1, ETS2, FAS, FCGR1A, MAPK14, MYD88, PDE7A, PRKCI, PSMA6, S100A12, SP3, TAF1, TLR4
Column: mmc1.docx-2-Drug_target_3

Genes (6): FAS, FCGR1A, FPR2, PTGS1, S100A8, TUBA1C
Column: mmc1.docx-2-Drug_target_4

Paper: PMC7937043
